Gene lists read by software from the paper's tables and supplementary files (Rummagene). Names were converted to human gene symbols, whatever the organism studied; row order is not kept.

Genes (7): APCDD1, ARHGAP18, EPB41L2, SAMD3, TMEM200A, TXNDC2, VAPA
Column: 41467_2025_59949_MOESM4_ESM.xlsx-Table_S2F-Gene

Genes (8): APCDD1, ARHGAP18, EPB41L2, PTPRD, SAMD3, TMEM200A, TXNDC2, VAPA
Column: 41467_2025_59949_MOESM4_ESM.xlsx-Table_S2G-gene

Genes (262): ACHE, ACKR4, ACTN1, ACVR1B, ACVR2A, ADIPOQ, ADRA2A, ADRA2C, ADRB3, ANXA1, AP1S1, AP2S1, AP3B1, APOC1, ARF6, ARHGAP27, ARID1B, ARRB2, B2M, BATF, BCL11A, BCL11B, BCL2, BCL6, BMP2K, BMP4, BNIP3, BRD7, C3, CADM2, CAP1, CARTPT, CAV2, CBLB, CCL22, CCL25, CCR4, CD14, CD164, CD180, CD1D, CD2, CD24, CD274, CD276, CD28, CD34, CD47, CD7, CD83, CD9, CDC5L, CDH13, CDH17, CDH8, CDKN1A, CEBPB, CEBPG, CLEC4M, CLU, CMKLR1, CNIH1, CNR2, CNTN6, CNTNAP5, COLEC12, CSF1, CSK, CST7, CTLA4, CTNNB1, CTSL, CX3CL1, CXADR, CXCL12, CXCL8, CXCR4, CYP26B1, DAB2, DGKG, DHRS2, DLL4, DOCK10, DROSHA, DTNBP1, DUSP10, DYRK3, EDN2, EFNB2, EGF, EGR1, EPO, ERBB4, ETV6, EVL, F2RL1, FAM135B, FCER2, FCGR3B, FCN1, FCN2, FER, FOXG1, FOXJ1, FOXO3, FOXP1, FRMD4A, FZD5, FZD7, FZD8, GEM, GLI2, GNA13, GNAQ, GNB1, GP9, GPR65, GRB2, GRID1, GRK3, HAMP, HDAC4, HES1, HHEX, HIP1, HLA-DOA, HLX, HNRNPK, HSPB1, ICOS, IFI16, IFNGR1, IGF2R, IL15, IL17A, IL1R2, IL2, IL21, IL4R, IL6R, IL7, IL7R, INHBA, INPP5F, IRF2BP2, IRF8, IRS2, ITGAM, ITGAV, ITGB3, JAG2, KCNJ8, KCNMA1, KIF1A, KIF26B, KIT, KLF12, KLF6, KLRK1, KRT1, LAPTM5, LAT, LEP, LMO4, LPAR1, LRFN5, LY75, LY86, MAF, MAFB, MAL, MAP3K7, MARCO, MBL2, MBOAT2, MFHAS1, MGAT5, MMP14, MRC1, MYRIP, NCK2, NDFIP1, NDRG1, NFIL3, NTRK1, NTRK3, OPRD1, OPRK1, PARM1, PDCD1, PDE4B, PDS5B, PDXK, PICK1, PLCG2, PLD5, PLXNA4, PREX1, PRKCD, PTGER4, PTPRC, RAB31, RAMP3, RARA, RBFOX2, RBPJ, RC3H1, RGS12, RIN3, RPH3A, RSAD2, RUNX2, SCG2, SDC1, SECTM1, SEMA3C, SEMA4D, SEMA7A, SERPINE1, SGIP1, SIRPG, SKAP1, SMAD7, SMARCA2, SNRK, SNX27, SOCS3, SOCS5, SORCS1, SOX11, SP2, SP3, SPACA3, ST3GAL1, ST6GAL1, STON2, SYK, TESPA1, TFRC, TGFB2, THEMIS2, TLR4, TMEM131L, TMEM132C, TMEM132D, TNFSF9, TREM1, UBE2N, UBE2V1, ULBP3, VAV3, VEGFA, WNT4, WNT5A, XCL1, ZAP70, ZEB2, ZFP36L1, ZFP36L2, ZMAT4, ZMIZ1, ZNF536
Column: 41467_2025_59949_MOESM5_ESM.xlsx-Table_S3E-nearest_gene

Genes (6): ADAMTSL2, CARF, GLTP, HSPA6, LAMTOR5, RIC8B
Column: 41467_2025_59949_MOESM5_ESM.xlsx-Table_S3F-3D_interaction_gene

Genes (5): APCDD1, DRC7, HPSE2, PTPRD, SAMD3
Column: 41467_2025_59949_MOESM8_ESM.pdf-10-Gene

Paper: PMC12106753
